Paper: PMC10515771
Gene lists read by software from the paper's tables and supplementary files (Rummagene). Names were converted to human gene symbols, whatever the organism studied; row order is not kept.

Column: media-2.xlsx-top_genes_of_scHPF_factors-MES-2
Caption: from scRNA-seq. scHPF computed scores that rank the association of each gene (Figure S1A, **Supplementary Table 1**)
Genes (100): ACHE, ADAMTS1, ADAMTS9, AHNAK, ANXA1, ANXA2, APCDD1L, AQP3, ARHGAP25, ARL4C, ATP1B4, BEAN1, BFSP1, CACNA1F, CAVIN1, CD109, CDC42EP5, CDKN1A, CDKN2B, CHRNA9, CITED1, CLCF1, CLDN4, CNN1, COL1A1, COL22A1, CRABP2, CRYBA4, CRYBB1, DMRTA1, DUSP5, DYNLT4, EGR1, EGR2, EGR3, EMP1, EMP3, FABP5, FLNC, FOSL1, FOSL2, GADD45A, GAP43, GEM, GPRC5A, HBA1, HBA2, HPCAL4, HSPA1A, IGFBP3, IL11, IL6R, INSYN2A, ISG20, KCNF1, KCNH1, KITLG, KLF5, KRT80, LIF, LMNA, MAP3K7CL, MUC12, NES, NFATC2, P3H2, P4HA2, PDGFA, PHLDA2, PTGS1, PTPRN, REM1, S100A10, S100A11, S100A2, S100A3, S100A4, S100A6, SCG2, SERPINB8, SERPINE1, SFRP5, SLC22A4, SLC39A4, SLCO3A1, SOX9, SPOCD1, STX3, SYT12, TGFBI, TIMP1, TMT1B, TNC, TNFRSF12A, TRAF1, TRPM8, VGF, VIM, XIRP1, ZFP36
